Source: Rummagene, which extracts columns of genes from supplementary tables. Genes are given as human symbols even where the study used another organism, and not in the table's order.

Genes (14): CD74, COQ5, COQ7, FTH1, FZD6, GABARAPL2, GABRP, MCL1, NSD2, PLPP3, RPL34, RPS21, SORT1, UQCRB
Column: fphar-13-968149.nxml--Protein
Caption: in the volcano plots in Figure 5, proteins exhibiting fold-change (FC) > 1.20 or <0.8**3**  Selected significantly downregulated proteins in the artemisinin (ART) group compared with the control (CON) groupGABARAPL2BOLA-DRAPLPP3FZD6MCL1GABRPFTH1NSD2UQCRBCD74RPS21RPL34SORT1COQ5COQ7

Paper: PMC9500429
